Source: Rummagene, which extracts columns of genes from supplementary tables. Genes are given as human symbols even where the study used another organism, and not in the table's order.

Genes (17): AGAP3, ANKRD36C, CCDC177, CGN, DSPP, ESX1, FOXN4, HRCT1, KLHL29, MUC2, MUC4, MYO15B, PER3, POTEB3, RPTN, TWIST1, ZMIZ1
Column: fgene-13-840577.nxml--Genes
Caption: homozygous in 8 genes (AGAP3, CCDC177, CGN, DSPP, ESX1, FOXN4, MUC4, POTEB3, and SLC35E2A) (**Table 2**)  Identified variants in the five-year-old probandANKRD36CHRCT1KLHL29MUC2MUC4MYO15BPER3RPTNTWIST1ZMIZ1AGAP3CCDC177CGNDSPPESX1FOXN4POTEB3

Genes (23): ARID1B, CDKL5, CHD3, CHST6, COL1A1, ERCC6, FOXG1, FOXP1, FOXRED1, G6PD, GALC, GRIN2A, HUWE1, MECP2, MED12, NF1, PIK3CA, POLR3A, SCN2A, TUBB4A, WDR45, WDR62, ZMIZ1
Column: Table1.xlsx-Sheet1-Mutations
Caption: Click here for additional data file

Paper: PMC9008544
